Paper: PMC11217289
Source: Rummagene, which extracts columns of genes from supplementary tables. Genes are given as human symbols even where the study used another organism, and not in the table's order.

Column: 41422_2024_962_MOESM16_ESM.xlsx-PDCD4_IP-Unnamed_22
Genes (99): ACTB, ASCC2, ASCC3, CAD, CLTC, DDX17, DDX21, DDX3X, DDX5, DHX15, DHX9, DYNC1H1, EIF3A, EIF3B, EIF3C, EIF3CL, EIF3D, EIF3E, EIF3F, EIF3G, EIF3H, EIF3I, EIF3L, EIF4A1, EIF4A2, EIF4A3, EIF4B, EIF4G1, EIF4G2, ENO1, EPRS1, FASN, FLNA, GAPDH, GPI, GTF3C1, HADHA, HSP90AA1, HSP90AB1, HSP90B1, HSPA1B, HSPA8, HUWE1, ILF2, ILF3, IPO8, IRS4, KIF11, LARS1, LRRC47, MYBBP1A, MYH9, NAT10, NOL6, NUCLEOLIN, PABPC1, PDCD4, PKM, PRKDC, PRMT5, PRPF8, PRRC2A, PRRC2B, PRRC2C, RACK1, RBM10, RIOK1, RPL13, RPL4, RPL6, RPL7, RPS10, RPS11, RPS13, RPS14, RPS16, RPS17, RPS18, RPS19, RPS3, RPS3A, RPS4X, RPS6, RPS7, RPS8, RPS9, RPSA, SF3B1, SF3B2, SF3B3, SNRNP200, SPTAN1, SPTBN1, TPI1, TSR1, TUBB, TUBB2A, TUBB4B, UTP20
